Source: Rummagene, which extracts columns of genes from supplementary tables. Genes are given as human symbols even where the study used another organism, and not in the table's order.

Genes (325): AAR2 AATF ADAT2 ADAT3 AFG2A AIRE ALG1 ALG13 ALG14 ALG2 ANAPC5 APC2 APOBEC3G ARFGEF1 ATR AURKB BCAS2 BET1 BNIP1 BTAF1 CACNB4 CCL1 CCT2 CCT3 CCT4 CCT7 CD226 CD248 CDC123 CDC16 CDC20 CDC23 CDC26 CDC27 CDC34 CDC37 CDC40 CDC42 CDC45 CDC5L CDC6 CDC7 CDS1 CEBPZ CETN3 CHEK2 CHL1 CIAO3 CKS1B CLEC14A CLP1 CNOT1 CNOT2 COG2 COG3 COG4 COP1 CSE1L CWC22 CYTH1 DAD1 DBF4 DCLRE1A DDX19B DDX52 DENND2B DHX15 DHX16 DHX38 DIS3 DKC1 DMAP1 DNA2 DNAI7 DOLK DOP1A DSN1 DTYMK EBNA1BP2 EEF1A1 EIF3B ELP1 EMG1 ESF1 EXOC2 EXOC3 EXOC4 EXOC5 EXOC6 EXOC7 EXOC8 EXOSC1 EXOSC4 EXOSC6 EXOSC7 EXOSC8 EXOSC9 EYA1 FAF1 FBXW7 FCF1 FDFT1 FRS2 FUT2 GAB1 GDI1 GINS3 GINS4 GLE1 GNPNAT1 GRWD1 GTF2H3 GTF2H4 GUK1 HAS1 HIP1 HSD11B2 HSF1 HSPD1 HSPE1 IDI1 KCNH2 KDELR1 KRR1 LSG1 LSM2 MAK16 MAP3K5 MAS1 MAU2 MCM10 MCM2 MCM4 MCM5 MCM6 MCM7 MED10 MED11 MED14 MED4 MED6 MED7 MED8 MIS12 MLST8 MNAT1 MOB2 MPHOSPH10 MSMO1 NAF1 NCAPG NCKAP1L NDC1 NDC80 NEDD4L NEO1 NGDN NHP2 NIP7 NLRP2 NMD3 NMT1 NOB1 NOP2 NOP53 NOP58 NOP9 NSA2 NSF NSL1 NSMCE3 NUBP1 NUF2 NUS1 NXF1 ORC2 ORC3 ORC5 ORC6 OSGEP PABPC1 PAK1IP1 PAM16 PCF11 PDCD11 PES1 PGA3 PIGC PIGK PLP2 PLRG1 PMPCA POLR1A POLR1F POLR2E POLR2H POLR3D POLR3K POP1 POP4 POP7 POU3F3 PPP1R7 PREB PRPF18 PRPF3 PRPF31 PSMC1 PSMC2 PSMC4 PSMC5 PSMD14 PTGS1 PWP1 RAB1A RAD21 RBM28 RCL1 RFC4 RFC5 RIOK1 RIOK2 RPF1 RPF2 RPH3AL RPL3 RPLP0 RPLP1 RPN1 RPN2 RPS13 RPS2 RPTOR RRN3 RRP1 RRP15 RRP9 RRS1 RUVBL1 SBDS SCD5 SCFD1 SEC13 SEC24B SEC61A1 SEC62 SEC63 SEPTIN7 SF3A1 SF3A2 SF3A3 SF3B3 SFI1 SHQ1 SIK1 SLU7 SMC1A SMC2 SMC3 SMC4 SMC5 SMC6 SNAP25 SOFU1 SOX9 SPC24 SPTLC1 SRP68 SRP72 SSPN SSU72 STK3 STN1 STX5 SUMO1 SUPT16H SUPT5H SURF6 TAF1 TAF11 TAF12 TAF13 TAF3 TAF5 TAF6 TAF7 TAF9 TAMM41 TCP1 TICRR TIMM50 TMEM171 TPI1 TRAF3IP2 TRAPPC1 TRAPPC10 TRAPPC2 TRAPPC3 TRAPPC4 TRAPPC5 TRMT61A TRNT1 TSEN2 TSR1 UBA1 UBASH3B UFD1 UGP2 USE1 USO1 UTP18 UTP23 UTP25 UTP3 UTP4 VCP VSX2 VTI1B WDR36 WDR46 YJU2 YKT6 YRDC ZNF787 ZPR1
Column: MSB-17-e10138-s003.xls-DatasetEV1-Gene
Caption: of each TS allele in complex pools of wild yeast strain cross progeny (Dataset **EV1**)  Dataset EV1  Click here for additional data file

Genes (320): AAR2 AATF ADAT2 ADAT3 AFG2A AIRE ALG1 ALG13 ALG14 ALG2 ANAPC5 APC2 APOBEC3G ARFGEF1 ATR AURKB BCAS2 BET1 BNIP1 BTAF1 CACNB4 CCL1 CCT2 CCT3 CCT4 CCT7 CD226 CD248 CDC123 CDC16 CDC20 CDC23 CDC26 CDC27 CDC34 CDC37 CDC40 CDC42 CDC45 CDC5L CDC6 CDC7 CDS1 CEBPZ CETN3 CHEK2 CHL1 CIAO3 CKS1B CLEC14A CLP1 CNOT1 CNOT2 COG2 COG3 COG4 COP1 CSE1L CWC22 CYTH1 DAD1 DBF4 DCLRE1A DDX19B DDX52 DENND2B DHX15 DHX16 DHX38 DIS3 DKC1 DMAP1 DNA2 DNAI7 DOLK DOP1A DSN1 DTYMK EBNA1BP2 EEF1A1 EIF3B ELP1 EMG1 ESF1 EXOC2 EXOC3 EXOC4 EXOC5 EXOC6 EXOC7 EXOC8 EXOSC1 EXOSC4 EXOSC6 EXOSC7 EXOSC8 EXOSC9 EYA1 FAF1 FBXW7 FCF1 FDFT1 FRS2 FUT2 GAB1 GDI1 GINS3 GINS4 GLE1 GNPNAT1 GRWD1 GTF2H3 GTF2H4 GUK1 HAS1 HIP1 HSD11B2 HSF1 HSPD1 HSPE1 IDI1 KCNH2 KDELR1 KRR1 LSG1 LSM2 MAK16 MAP3K5 MAS1 MAU2 MCM2 MCM4 MCM5 MCM6 MCM7 MED10 MED14 MED4 MED6 MED7 MED8 MIS12 MLST8 MNAT1 MOB2 MPHOSPH10 MSMO1 NAF1 NCAPG NCKAP1L NDC1 NDC80 NEDD4L NEO1 NGDN NHP2 NIP7 NLRP2 NMD3 NMT1 NOB1 NOP2 NOP53 NOP58 NOP9 NSF NSL1 NSMCE3 NUBP1 NUF2 NUS1 NXF1 ORC2 ORC3 ORC5 ORC6 OSGEP PABPC1 PAK1IP1 PAM16 PCF11 PDCD11 PES1 PGA3 PIGC PIGK PLP2 PLRG1 PMPCA POLR1A POLR1F POLR2E POLR2H POLR3D POLR3K POP1 POP4 POP7 POU3F3 PPP1R7 PREB PRPF18 PRPF3 PRPF31 PSMC1 PSMC2 PSMC4 PSMC5 PSMD14 PTGS1 PWP1 RAB1A RAD21 RBM28 RCL1 RFC4 RFC5 RIOK1 RIOK2 RPF1 RPF2 RPH3AL RPL3 RPLP0 RPLP1 RPN1 RPN2 RPS13 RPS2 RPTOR RRN3 RRP1 RRP15 RRP9 RRS1 RUVBL1 SBDS SCD5 SCFD1 SEC13 SEC24B SEC61A1 SEC62 SEC63 SEPTIN7 SF3A1 SF3A2 SF3A3 SF3B3 SFI1 SHQ1 SIK1 SLU7 SMC1A SMC3 SMC4 SMC5 SMC6 SNAP25 SOFU1 SOX9 SPC24 SPTLC1 SRP68 SRP72 SSPN SSU72 STK3 STN1 STX5 SUMO1 SUPT16H SURF6 TAF1 TAF11 TAF12 TAF13 TAF3 TAF5 TAF6 TAF7 TAF9 TAMM41 TCP1 TICRR TIMM50 TMEM171 TPI1 TRAF3IP2 TRAPPC1 TRAPPC10 TRAPPC2 TRAPPC3 TRAPPC4 TRAPPC5 TRMT61A TRNT1 TSEN2 TSR1 UBA1 UBASH3B UFD1 UGP2 USE1 USO1 UTP18 UTP23 UTP25 UTP3 UTP4 VCP VSX2 VTI1B WDR36 WDR46 YJU2 YKT6 YRDC ZNF787 ZPR1
Column: MSB-17-e10138-s009.xls-DatasetEV2-Gene
Caption: and if this was unlikely due to chance (Bonferroni‐corrected P = 0.04, Methods, Dataset **EV2**)  Dataset EV2  Click here for additional data file

Genes (6): GAB1 MED7 NEDD4L NSMCE3 PSMD14 SEC24B
Column: MSB-17-e10138-s004.xls-DatasetEV5-Gene
Caption: the populations and compared variant allele frequencies between the two temperatures (Datasets EV4 and **EV5**)  Dataset EV5  Click here for additional data file

Genes (31): CCT2 CIAO3 DCLRE1A DKC1 GAB1 GRWD1 GTF2H3 LSG1 MED7 MED8 NEDD4L NSMCE3 NUF2 PCF11 PRPF18 PSMC5 PSMD14 RCL1 RIOK1 RPH3AL RPLP1 RPN2 RRP15 RRP9 SPTLC1 TAF12 TRAF3IP2 TSR1 VCP WDR36 WDR46
Column: MSB-17-e10138-s011.xls-DatasetEV3-QueryGene
Caption: confirmations also include cases of increased colony size, not solely increased colony number (Dataset **EV3**)  Dataset EV3  Click here for additional data file

Genes (5): GAB1 MED7 NEDD4L NSMCE3 PSMD14
Column: MSB-17-e10138-s002.xls-DatasetEV7-QueryGene
Caption: we tested 50 suppressor gene candidates from 31 mapped loci of various strength (Dataset **EV7**)  Dataset EV7  Click here for additional data file

Paper: PMC8156963
